Paper: PMC10207322 (part 3 of 4)
Gene lists read by software from the paper's tables and supplementary files (Rummagene). Names were converted to human gene symbols, whatever the organism studied; row order is not kept.

Column: Table_1.xlsx-Table_S1-Unnamed_80
Caption: Click here for additional data file
Genes (31): A1CF, PLAUR, C16orf54, RPS8, APOBEC3B, VNN2, CD1C, PGGHG, TOP2A, RAD51AP1, HMGB1, CDK18, NAP1L5, CSF1R, EFNA1, GPR18, SORBS2, FGFR3, FYB1, SYT1, RHOBTB2, CGB8, SEMA3D, PGLYRP3, RAF1, CD69, IFI30, VCAN, NCOR2, KLRC1, CBLC

Column: Table_1.xlsx-Table_S1-Unnamed_81
Caption: Click here for additional data file
Genes (28): RPS9, SOD2, PGLYRP2, CBL, IL18R1, BTLA, P2RX1, CLEC4A, JCHAIN, TRAF3IP3, NAP1L5, TNFSF13B, MARVELD2, CHGA, HMGCS1, KLRC2, RASGRP1, TREM1, GSPT1, MICA, SEMA3E, MYBL1, NIBAN3, RRM1, PHLDA2, FGFR4, CD72, RGS13

Column: Table_1.xlsx-Table_S1-Unnamed_82
Caption: Click here for additional data file
Genes (26): MCM3, NDE1, TRAT1, RFX5, MS4A6A, FGFRL1, CHGB, CCRL2, RRM2, LST1, CBLB, JAML, KLRC3, SCRN1, MPP7, CD86, CD74, PGPEP1, MICB, RPSA, S100A10, HMGN2, SEMA3F, LPAR6, SOCS6, TTK

Column: Table_1.xlsx-Table_S1-Unnamed_83
Caption: Click here for additional data file
Genes (23): S100A2, CD84, SHCBP1, LRP8, IL2, FGR, SLC15A4, ID2, ACAP1, SNX24, CKLF, MATN2, DHFR, CD79A, FLT1, MAK, RCSD1, ULBP3, DNAL4, KLRD1, TAP2, RGMA, SEMA3G

Column: Table_1.xlsx-Table_S1-Unnamed_84
Caption: Click here for additional data file
Genes (23): MLLT3, ULBP2, ID3, RALGPS2, SKA1, TREML2, DEFB125, MARCKS, DSCC1, ADA2, SEMA4A, CD74, ADAMTS9, SNX2, LTA, CD79B, NPL, IL4, TAS2R38, FLT3, CLCF1, NR4A2, RNF41

Column: Table_1.xlsx-Table_S1-Unnamed_85
Caption: Click here for additional data file
Genes (25): IDI1, FLT4, NPIPB15, SMC2, MEN1, SNRPD2, CD68, DEFB123, PLEKHG3, SNAPC3, UBASH3A, TENM2, CLEC11A, CIITA, SEMA4B, GPR183, CDKN2D, ID2, SLFN5, PLEK, SNX10, IL5, RALGPS2, E2F8, ULBP1

Column: Table_1.xlsx-Table_S1-Unnamed_86
Caption: Click here for additional data file
Genes (24): TYMP, MATN2, SHCBP1, CCL5, SEMA4C, BTNL8, CD53, IL10, SLF1, MICA, VPS18, DEFB105B, H2AZ1, FPR1, KLRK1, SPC25, TOB1, UXT, CMA1, DUSP6, IFRD2, CCNG2, CDS1, RALGAPB

Column: Table_1.xlsx-Table_S1-Unnamed_87
Caption: Click here for additional data file
Genes (23): IDO1, SLC9A6, SEMA4D, RAB30, CD52, STIL, FPR2, HCST, IL2RB, CACHD1, PTPRC, CDK2, IGBP1, IFNG, CYBB, MICB, CMTM1, ST14, DEFB132, MAST4, CD28, SLC7A5, CD4

Column: Table_1.xlsx-Table_S1-Unnamed_88
Caption: Click here for additional data file
Genes (23): NCLN, CMTM2, STMN1, PSEN2, BRD4, MAPKAPK5, NHERF1, CTSC, BPIFB3, CYTIP, NFYA, TPSAB1, SEMA4F, FPR2, CD37, IL1R1, GNPTAB, PDE9A, GUF1, S100A11, CD48, CSF2, ANP32E

Column: Table_1.xlsx-Table_S1-Unnamed_89
Caption: Click here for additional data file
Genes (22): TNF, IL6ST, KIF18A, TCF19, VCF1, FSHR, PRKCE, CHIT1, SLC7A7, ZWILCH, ELSPBP1, CD33, SLC1A3, NFYB, LCN12, REC8, SEMA4G, CMTM3, PLEKHO1, MAP7D1, STING1, CD244

Column: Table_1.xlsx-Table_S1-Unnamed_90
Caption: Click here for additional data file
Genes (21): CD300LF, CLIC2, SEMA5A, MAN1C1, CDK4, SLC6A8, ZBED2, IL7R, RNASE6, CDC7, NFYC, PRICKLE1, PPP3CA, HCK, CMTM4, GALR2, TK1, PPM1D, DYNLT1, PGLYRP4, DOCK9

Column: Table_1.xlsx-Table_S1-Unnamed_91
Caption: Click here for additional data file
Genes (20): S100A11, IMP4, SEMA5B, RASGRP1, CDC45, NPC2, SLC25A40, LRRC2, GALR3, PRCP, STAP1, RAC1, SLC43A3, TOP2A, CCR5, PPP3CB, LGMN, MAL, CCR1, CMTM5

Column: Table_1.xlsx-Table_S1-Unnamed_92
Caption: Click here for additional data file
Genes (21): TPX2, PSMB8, CMTM6, SLC39A8, PDK1, RAD54L, PPP3CC, CARD11, LYAR, S100A5, C3AR1, PPP3CA, GCGR, AOC1, CCR5, INSIG1, FKBP8, RHOC, CHPF, SEMA6A, ATP6V0A1

Column: Table_1.xlsx-Table_S1-Unnamed_93
Caption: Click here for additional data file
Genes (20): CMTM7, GHR, PLCG1, CCT5, HMBOX1, SLC38A6, PIK3CG, LTBP4, VPS53, RGS20, IPO4, POU2F2, PSMC1, CCR6, TRIP13, C3AR1, PTGER2, S100A3, TTF2, SEMA6B

Column: Table_1.xlsx-Table_S1-Unnamed_94
Caption: Click here for additional data file
Genes (21): SEMA6C, POU2AF1, PSMC2, LCP2, TMC5, CMTM8, PIR, C1QC, LRIG1, S100A1, PDIA4, DAPK1, PPP3R1, CCR7, GRINA, GHRHR, SLC36A1, PRKCQ, TTK, ITGA6, RFX3

Column: Table_1.xlsx-Table_S1-Unnamed_95
Caption: Click here for additional data file
Genes (21): PPP3R2, RORA, LPIN2, NCOR2, DEFB128, SLC31A2, BAALC, CNTF, TYMS, C1QB, MOB3B, IDH2, GHSR, ITPKB, ACTL6A, SNRPA, PSMC3, CMKLR1, ALOX5AP, SEMA6D, POLD4

Column: Table_1.xlsx-Table_S1-Unnamed_96
Caption: Click here for additional data file
Genes (20): PNOC, GGH, AKTIP, IL13RA1, CORT, PSMC4, DEFB108B, CHP2, SLC2A5, GIPR, JAG1, LPAR6, C1QA, CSF1R, UBE2C, APOLD1, RBM14, SEMA7A, KDM4B, COL4A1

Column: Table_1.xlsx-Table_S1-Unnamed_97
Caption: Click here for additional data file
Genes (20): HTN1, CRH, BLTP1, COL4A3, PSMC5, SLIT1, PDLIM7, SLC29A1, CORO1C, GLP1R, PMEPA1, BTK, NFAT5, LPAR2, UHRF1, NELL2, HCAR2, APOE, CCNA2, VMP1

Column: Table_1.xlsx-Table_S1-Unnamed_98
Caption: Click here for additional data file
Genes (20): PLEK2, ZWILCH, BIN2, LMBR1L, NFATC1, APOC1, SLIT2, PMAIP1, KIT, GLP2R, SPACA1, TCL1A, SLC20A1, CCNB1, LINS1, PSMC6, PITPNC1, CSF1, COL10A1, SPEG

Column: Table_1.xlsx-Table_S1-Unnamed_99
Caption: Click here for additional data file
Genes (19): CSF2, BCL2L1, CD52, SLC1A3, S100A7A, LPIN2, NFATC2, PLPP5, PSMD1, ARHGAP9, RAB30, TPM3, TNC, PRC1, KLHL5, ZWINT, GNRHR, LIMA1, COL11A1

Column: Table_1.xlsx-Table_S1-Unnamed_100
Caption: Click here for additional data file
Genes (19): LEPROTL1, LDB1, CCNB2, CORO1C, DEFB118, GPER1, RTKN2, PSMD2, GARIN1B, CSF1R, ARHGAP30, SLC25A44, TYMP, SEMA4B, PLEKHO1, NFATC3, LHFPL2, CSF3, SLC18B1

Column: Table_1.xlsx-Table_S1-Unnamed_101
Caption: Click here for additional data file
Genes (19): ANKIB1, DENND5B, NFATC4, CSH1, XCL1, LDLR, PSMD3, CCNE2, LEF1, C1orf54, FHIT, COLEC12, ERLIN1, GPR17, ARHGAP25, PLEKHF2, SLC11A2, CSF2RA, TNS4

Column: Table_1.xlsx-Table_S1-Unnamed_102
Caption: Click here for additional data file
Genes (18): XCL2, LIPA, PDE4D, PAICS, EXO1, PRKCA, CSH2, GNB2, CSF2RB, PLCG2, APBB1IP, LDHB, ARHGEF3, PSMD4, SKAP2, TMSB4Y, GPR32, IKZF1

Column: Table_1.xlsx-Table_S1-Unnamed_103
Caption: Click here for additional data file
Genes (19): PRKCB, SH2B3, PIK3C2B, IGH, TPRKB, SLC39A8, CSHL1, LMNB2, LDHA, SIRPA, GPR33, HSPA1A, AURKB, DEFB131A, PSMD5, AOAH, CSK, UVRAG, OSR2

Column: Table_1.xlsx-Table_S1-Unnamed_104
Caption: Click here for additional data file
Genes (18): DEFB134, AIF1, SKA2, TIAM2, LCP2, PRKCG, LOXL2, PSMD7, PTTG1, PTGDR2, SELPLG, LRR1, TSPAN3, PIK3AP1, CSNK1A1, WIPF1, SHMT1, CSPG5

Column: Table_1.xlsx-Table_S1-Unnamed_105
Caption: Click here for additional data file
Genes (18): TMEM139, RUBCNL, LCK, CSRP1, PEA15, C5AR2, ADAP2, TRIP13, SHBG, DEFB130A, MYBL1, PARP14, PSMD8, SH2D1B, LPIN1, SYNE2, CSF3R, CTF1

Column: Table_1.xlsx-Table_S1-Unnamed_106
Caption: Click here for additional data file
Genes (17): CCBE1, SH2D1A, KIF23, CTSZ, LEPROTL1, PSMD10, CST3, HNF4A, CD46, ADGRE5, CCN2, LRIG2, PCCA, DEFB124, LAT, SH3BP2, SH3BP5L

Column: Table_1.xlsx-Table_S1-Unnamed_107
Caption: Click here for additional data file
Genes (17): IFNGR1, CTLA4, BRCA2, HLA-DPB1, KLRK1, LRP1, ADA2, CTSG, BUB1B, HNF4G, PSMD11, DEFB121, SH2B3, TAFA4, APOBEC3B, PAX5, NFE2

Column: Table_1.xlsx-Table_S1-Unnamed_108
Caption: Click here for additional data file
Genes (17): CHI3L2, CELF2, SAR1A, SGPL1, DEFB116, IFNGR2, KLRG1, BMPER, PSMD13, ACTN1, LSM3, MTFR1, HTR3A, CX3CL1, CTSG, F5, PARP14

Column: Table_1.xlsx-Table_S1-Unnamed_109
Caption: Click here for additional data file
Genes (17): CXCL1, POLR3K, HTR3B, SGMS1, YPEL4, S100P, DEFB115, PALM2AKAP2, LSM4, ZYG11B, ESPL1, PSME1, IFNA1, FPR3, CTSH, KLRB1, AQP3

Column: Table_1.xlsx-Table_S1-Unnamed_110
Caption: Click here for additional data file
Genes (17): TALDO1, GSAP, PRKCQ, IFNA2, SGK1, CTSS, DEFB114, DLGAP5, LSS, HTR3C, OSBPL10, PSME1, JAKMIP3, JAKMIP1, MRPS28, FYB1, CXCL10

Column: Table_1.xlsx-Table_S1-Unnamed_111
Caption: Click here for additional data file
Genes (16): CXCL11, SETDB2, HTR3D, IFNA4, DEFB113, LUM, BLK, NAGA, PSME2, RSU1, ARHGAP45, ODC1, CDK1, NUP107, CTSW, ITPKB

Column: Table_1.xlsx-Table_S1-Unnamed_112
Caption: Click here for additional data file
Genes (17): SAP30, KRT6C, CYTIP, DEFB112, ITM2A, PSME2, IFNA5, CYBA, TUBG1, SERPINE2, HTR3E, CXCL12, NUP88, GPSM3, MELK, LYAR, CLIC4

Column: Table_1.xlsx-Table_S1-Unnamed_113
Caption: Click here for additional data file
Genes (16): C3AR1, ZNF713, MAF, TSEN54, HUWE1, GINS1, IFNA6, RELB, CXCL13, CYBB, ITK, SERPINB8, IFNAR1, NKG7, PNN, DEFB110

Column: Table_1.xlsx-Table_S1-Unnamed_114
Caption: Click here for additional data file
Genes (16): CYLD, NFKBIE, NAA50, CDC6, TM4SF1, MAN1A1, FAM167A, RFX5, TMSB15B, SIMC1, ITGA6, SERPINB1, IFNA7, SOCS3, CXCL14, IFNAR2

Column: Table_1.xlsx-Table_S1-Unnamed_115
Caption: Click here for additional data file
Genes (14): RFC3, IFNGR1, IFNA8, NCF4, INPP4B, RFXAP, SPDYE8, CYP11A1, CXCL16, DAPP1, TMCC2, MAP3K8, GABARAPL1, CDC20

Column: Table_1.xlsx-Table_S1-Unnamed_116
Caption: Click here for additional data file
Genes (14): C15orf62, S100Z, IFNA10, MAPRE1, NCAPD2, VNN2, IFNGR2, INPP4A, SLC10A2, NCF1, FIG4, DGKA, MYL6, CXCL17

Column: Table_1.xlsx-Table_S1-Unnamed_117
Caption: Click here for additional data file
Genes (15): RIPK2, SRGAP2, DBN1, MAVS, KIF14, IFNA13, MUC5B, CXCL2, TAP1, IL7R, SEMA6A, MBP, IGF1R, MCM7, FYN

Column: Table_1.xlsx-Table_S1-Unnamed_118
Caption: Click here for additional data file
Genes (14): PIMREG, PDK1, CXCL3, DNASE1L3, NAP1L1, FCGR2B, MCM3, ATP1A1, IGF2R, IFNA14, MAGOHB, IL6ST, SELPLG, TAP2

Column: Table_1.xlsx-Table_S1-Unnamed_119
Caption: Click here for additional data file
Genes (15): NANS, IL6R, SELL, DUSP16, CXCL5, IL10RA, MCM7, TAPBP, DNMT1, FAM89B, NRBF2, IFNA16, ADGRG6, BCL7A, S100A14

Column: Table_1.xlsx-Table_S1-Unnamed_120
Caption: Click here for additional data file
Genes (14): DOCK2, IL32, TOMM40, IFNA17, ACVR1B, THBS1, GBP1, IL10RB, LCN10, CXCL6, MEF2D, SCPEP1, CCN2, CENPU

Column: Table_1.xlsx-Table_S1-Unnamed_121
Caption: Click here for additional data file
Genes (14): CXCL9, IFNA21, IL18R1, DOK1, MET, MYO1E, RGS10, IL11RA, S100A16, CCN1, SCP2, OSBPL10, CDCA4, SYNE2

Column: Table_1.xlsx-Table_S1-Unnamed_122
Caption: Click here for additional data file
Genes (14): MYBL2, CFAP74, INPP4B, DEFB136, SCD, CCN1, MFGE8, MT3, ZNF185, IFITM1, CD200, DRP2, KLRC4, IFNB1

Column: Table_1.xlsx-Table_S1-Unnamed_123
Caption: Click here for additional data file
Genes (14): MTSS1, DTNB, IFNAR1, SCAMP2, CXCR2, TRABD2A, MTHFD1, IL12RB1, MKKS, DEFA1, ID2, DEFB136, AP3B1, RHOH

Column: Table_1.xlsx-Table_S1-Unnamed_124
Caption: Click here for additional data file
Genes (13): IL12RB2, MTPN, GPR183, IFNAR2, SH3BP5, RBMS1, HSPA1L, DEFA3, PSMD12, MNAT1, RFXANK, CAMP, SAT1

Column: Table_1.xlsx-Table_S1-Unnamed_125
Caption: Click here for additional data file
Genes (15): TNFSF10, MAL, MRTFB, EFNA1, PSMD6, DEFA5, DEFB110, MRPL12, CEBPB, SAMSN1, MS4A1, HOXB2, MYBL2, IL13RA1, PSMB9

Column: Table_1.xlsx-Table_S1-Unnamed_126
Caption: Click here for additional data file
Genes (14): PSME3, GZMK, TNFRSF10D, DEFB1, MRPL37, EFNB1, RAB43, SNCA, SAMHD1, MRPL49, ZC3HAV1L, GNA12, IL13RA2, CKLF

Column: Table_1.xlsx-Table_S1-Unnamed_127
Caption: Click here for additional data file
Genes (13): GPSM3, PSMD14, TNFRSF10C, EMP3, SAMD9L, NRIP3, PALM2AKAP2, IL15RA, IKBKG, ATP13A4, DEFB103A, MRPS16, MOB3B

Column: Table_1.xlsx-Table_S1-Unnamed_128
Caption: Click here for additional data file
Genes (12): MRPS28, IL2RB, NKG7, ENPEP, TNFRSF10B, EZR, CLEC4M, GIPC1, S1PR1, DEFB104A, MMP11, ITPKB

Column: Table_1.xlsx-Table_S1-Unnamed_129
Caption: Click here for additional data file
Genes (11): S100B, GIMAP4, TNFRSF10A, DHRS9, IFI30, EPHB2, MSN, IRF8, IL17RA, GPLD1, DUSP2

Column: Table_1.xlsx-Table_S1-Unnamed_130
Caption: Click here for additional data file
Genes (13): EPOR, SRM, MT1F, CHST15, TNFRSF17, TNIK, GIMAP2, IL17RB, MGME1, DKK1, FASLG, S100A9, PROCR

Column: Table_1.xlsx-Table_S1-Unnamed_131
Caption: Click here for additional data file
Genes (14): CYB561A3, EVC, IL17RC, MKRN1, EBI3, RAB3B, ADRM1, FAS, S100A8, LPAR2, DEFB4B, GFI1, MT3, TMT1A

Column: Table_1.xlsx-Table_S1-Unnamed_132
Caption: Click here for additional data file
Genes (14): EVI2B, MTHFD1, IL17RD, IL32, BPIFB4, ADK, S100A11, NLN, ECPAS, EDN1, GZMB, KCTD1, MEF2C, GBP2

Column: Table_1.xlsx-Table_S1-Unnamed_133
Caption: Click here for additional data file
Genes (14): RUNX3, APBB1, CORO2B, MARCKS, GBP1, IFNAR1, F13B, TRPC4AP, PRF1, MVD, MT1F, EDN2, CD1B, IL17RE

Column: Table_1.xlsx-Table_S1-Unnamed_134
Caption: Click here for additional data file
Genes (13): CASP3, MXI1, RUBCNL, IL18R1, EDN3, ARL4C, TNFRSF12A, PTK2B, GATA3, AZU1, TIGD3, CD209, CD86

Column: Table_1.xlsx-Table_S1-Unnamed_135
Caption: Click here for additional data file
Genes (13): EGF, TPI1, ID2, MYBL1, IL18RAP, WDR83OS, GALT, FAU, MAP3K8, BID, RPS2, UBXN1, RTN3

Column: Table_1.xlsx-Table_S1-Unnamed_136
Caption: Click here for additional data file
Genes (11): STX7, GABARAPL1, RRM2, LYN, ERAP1, LYZ, HAS2, IL1R1, MYBL2, FCER1G, EPGN

Column: Table_1.xlsx-Table_S1-Unnamed_137
Caption: Click here for additional data file
Genes (12): APOO, TAPBPL, FYN, TNFRSF25, RPS6KA1, EPO, IL1R2, FCGRT, CD1D, LY86, MYCBP, CREB5

Column: Table_1.xlsx-Table_S1-Unnamed_138
Caption: Click here for additional data file
Genes (12): HLA-DPA1, EREG, RPS6KA5, FBXO41, IRAG2, KIR2DL5A, FCN1, FYB1, RNH1, IL1RAP, HOXB2, MYL6

Column: Table_1.xlsx-Table_S1-Unnamed_139
Caption: Click here for additional data file
Genes (12): ERAP2, NCOA3, FLT3LG, KLHL14, CD2, MRPL37, FGR, LGALS3BP, LHFPL2, IL33R, RNF149, ESM1

Column: Table_1.xlsx-Table_S1-Unnamed_140
Caption: Click here for additional data file
Genes (12): RALGAPB, FHIT, FAM3B, FHL2, IL36R, ADA, NLN, LGALS9, ULBP3, TMCC3, RNF144B, GSTCD

Column: Table_1.xlsx-Table_S1-Unnamed_141
Caption: Click here for additional data file
Genes (12): FOXO1, DIRAS3, HLA-DQB1, RNF135, SDC1, FAM3C, IL20RA, ULBP2, NME1, LARGE2, FBLN5, JAKMIP1

Column: Table_1.xlsx-Table_S1-Unnamed_142
Caption: Click here for additional data file
Genes (11): NUDT1, CSF2RB, RNF130, IL20RB, ULBP1, FAM3D, WDR54, MGAT4A, FLI1, EEIG1, KYNU

Column: Table_1.xlsx-Table_S1-Unnamed_143
Caption: Click here for additional data file
Genes (13): KLHL14, RNF138, S100G, RNF13, DNAJC8, FASLG, RCSD1, DUSP2, NUP107, FLT3LG, EEIG1, KIR3DL3, IL21R

Column: Table_1.xlsx-Table_S1-Unnamed_144
Caption: Click here for additional data file
Genes (12): FOLR2, DUSP16, RMDN1, RNASE6, OXCT1, KLF1, PSEN2, IL22RA1, RMND5B, RAET1E, NUTF2, FGF1

Column: Table_1.xlsx-Table_S1-Unnamed_145
Caption: Click here for additional data file
Genes (12): RAET1L, DPP4, FGF10, FPR1, KDM4B, CTSC, WWP1, RNASE1, MZB1, ENO1, IL22RA2, OSBPL8

Column: Table_1.xlsx-Table_S1-Unnamed_146
Caption: Click here for additional data file
Genes (12): RHOG, TARP, KAZN, IQSEC1, HRK, FGF11, UBR1, FUCA1, PA2G4, MAP3K8, DOCK9, IL23R

Column: Table_1.xlsx-Table_S1-Unnamed_147
Caption: Click here for additional data file
Genes (12): FGF12, PRC1, TNFRSF18, DNASE1L3, TMEM130, RHOA, RAET1G, IL27RA, PAICS, FUT4, JUP, NPTXR

Column: Table_1.xlsx-Table_S1-Unnamed_148
Caption: Click here for additional data file
Genes (12): PBXIP1, FGF13, IL4R, TESPA1, PDIA2, RGS10, FYN, JCHAIN, IFNLR1, DNAJC17, IL1R2, SNX17

Column: Table_1.xlsx-Table_S1-Unnamed_149
Caption: Click here for additional data file
Genes (12): G6PC1, DNAJB1, RETREG1, JADE3, IL2RA, PCSK7, LDHB, FGF14, KRR1, TCHHL1, ANXA5, MTPN

Column: Table_1.xlsx-Table_S1-Unnamed_150
Caption: Click here for additional data file
Genes (13): LOC105379528, DRAM2, FGF16, TAGLN, REN, TINAGL1, PDAP1, ITPR1, PXN, GBP1, EMC3, IL2RB, CTSW

Column: Table_1.xlsx-Table_S1-Unnamed_151
Caption: Click here for additional data file
Genes (12): IL2RG, PA2G4, PDK2, IFNGR1, FGF17, GBP2, ITGB1, ERRFI1, FBLN5, COA5, RELL1, TEAD2

Column: Table_1.xlsx-Table_S1-Unnamed_152
Caption: Click here for additional data file
Genes (12): SLC22A17, FGF18, CITED2, GFI1, PFKP, IL31RA, CISH, MTSS1, RUVBL1, TNFAIP3, RCBTB2, IRF8

Column: Table_1.xlsx-Table_S1-Unnamed_153
Caption: Click here for additional data file
Genes (12): PFN1, CEP41, RCBTB1, SMAGP, YBX3, IRF4, GFPT1, WFIKKN1, IL3RA, SNRPD1, FGF19, WNT10B

Column: Table_1.xlsx-Table_S1-Unnamed_154
Caption: Click here for additional data file
Genes (12): FGF2, NCF4, INPPL1, IMPA2, WFDC2, LCK, IL4R, GNA11, CDR2, LOXL2, RASSF4, PITPNC1

Column: Table_1.xlsx-Table_S1-Unnamed_155
Caption: Click here for additional data file
Genes (12): LDHB, POLE2, IL5RA, GNG7, RASSF2, IL4R, IL6, CDC25B, RBMS3, PKIG, PIK3R1, FGF20

Column: Table_1.xlsx-Table_S1-Unnamed_156
Caption: Click here for additional data file
Genes (11): CXCR3, MEN1, IL6R, SKAP2, MAPRE1, UMODL1, PLA2R1, FGF21, RARRES1, PLBD1, CDC14A

Column: Table_1.xlsx-Table_S1-Unnamed_157
Caption: Click here for additional data file
Genes (12): CD96, GPR15, HSPA5, ALDH2, IL7R, IMP4, PLAUR, IGLL1, FGF22, FLT3LG, RAPH1, TGFB1

Column: Table_1.xlsx-Table_S1-Unnamed_158
Caption: Click here for additional data file
Genes (10): CD6, NPDC1, PLD3, H2BC12, CD48, EMP2, PF4V1, RAP2B, FGF23, GPR18

Column: Table_1.xlsx-Table_S1-Unnamed_159
Caption: Click here for additional data file
Genes (13): LOC102724971, GUK1, ANXA1, GPR27, CXCR2, MMP9, PLG, CD5, PSMD2, IGL, FGF3, RAP1A, CR2

Column: Table_1.xlsx-Table_S1-Unnamed_160
Caption: Click here for additional data file
Genes (11): TXK, FGF4, IL9R, ODC1, MET, NINJ2, GPR35, ANOS1, CD3G, PLOD2, RAC2

Column: Table_1.xlsx-Table_S1-Unnamed_161
Caption: Click here for additional data file
Genes (11): FGF5, PLXNB1, IFRD2, TLR4, MPP7, CD3E, GRK5, LHFPL2, RAB31, MPP1, INSR

Column: Table_1.xlsx-Table_S1-Unnamed_162
Caption: Click here for additional data file
Genes (11): KDR, CD3D, LMNB2, IL7R, RAB11FIP1, PNN, TCTN1, GRK6, FGF6, LRRN3, IFNG

Column: Table_1.xlsx-Table_S1-Unnamed_163
Caption: Click here for additional data file
Genes (11): POLE2, RFXANK, SPAG11B, CD28, LEPR, GRN, DMXL1, PLOD2, ZAP70, FGF7, QKI

Column: Table_1.xlsx-Table_S1-Unnamed_164
Caption: Click here for additional data file
Genes (11): CEP41, NCEH1, FGF8, KYNU, PYGL, LGR4, CD247, RASSF2, NR3C1, A2M, POLR3K

Column: Table_1.xlsx-Table_S1-Unnamed_165
Caption: Click here for additional data file
Genes (11): POR, GRP, FGF9, NME1, CD2, PTTG1, PIK3C2B, CTSL, PICALM, LGR5, CAPZB

Column: Table_1.xlsx-Table_S1-Unnamed_166
Caption: Click here for additional data file
Genes (11): PPIH, PTPRE, VEGFD, CDC14A, NFKB1, GSPT1, FUBP1, SH3GLB1, ACTL6A, CCND2, LGR6

Column: Table_1.xlsx-Table_S1-Unnamed_167
Caption: Click here for additional data file
Genes (11): CDC34, SNPH, LHCGR, HLA-DRA, PSMA7, APOBEC3G, FIGNL2, PTPRC, CCL5, GYPC, IGH

Column: Table_1.xlsx-Table_S1-Unnamed_168
Caption: Click here for additional data file
Genes (13): CAMK4, FLT3LG, FABP6, CCDC25, GZMH, PSMC3, IFNGR2, LIFR, IGK, NCOA4, SNRPA1, PTPN21, NOL4L

Column: Table_1.xlsx-Table_S1-Unnamed_169
Caption: Click here for additional data file
Genes (12): PSMD12, BMF, PSMD1, RETREG1, FSHB, LTB4R, NOD2, GZMA, ACOX1, CBX1, IFIT3, BUB1B

Column: Table_1.xlsx-Table_S1-Unnamed_170
Caption: Click here for additional data file
Genes (12): BIN2, MBL2, LTB4R2, GAL, LYAR, IFI27, PRRG1, PSMD14, MYD88, SETBP1, FYB1, GZMB

Column: Table_1.xlsx-Table_S1-Unnamed_171
Caption: Click here for additional data file
Genes (12): GALP, LTBR, GZMK, PRPF38B, HVCN1, SLC22A4, BEX3, SAMD9, PFN1, LINS1, SFTPA1, PSMD2

Column: Table_1.xlsx-Table_S1-Unnamed_172
Caption: Click here for additional data file
Genes (12): CPAP, GZMM, GAST, RNASE2, MC1R, MGME1, BCL11B, BEX3, PTPRU, PRKAG2, HUWE1, RBP1

Column: Table_1.xlsx-Table_S1-Unnamed_173
Caption: Click here for additional data file
Genes (11): SEM1, MC2R, BAG3, SEC14L1, FCRL1, TLR2, COTL1, GCG, HSPA6, PTS, PRIMA1

Column: Table_1.xlsx-Table_S1-Unnamed_174
Caption: Click here for additional data file
Genes (11): HCK, PUS10, SLC40A1, SPRYD7, GDF1, HSPA5, MC3R, ACSL1, PLAAT4, ATP1A1, PRDX1

Column: Table_1.xlsx-Table_S1-Unnamed_175
Caption: Click here for additional data file
Genes (11): RBM14, USPL1, CD180, HCLS1, GDF10, PLXNC1, MC4R, PPP1CC, HRK, PLAU, ARL4C

Column: Table_1.xlsx-Table_S1-Unnamed_176
Caption: Click here for additional data file
Genes (10): RNF141, MCHR1, MRPL12, GDF11, UBN1, IL1B, PNPO, NCKAP1L, ARID3A, RBMX

Column: Table_1.xlsx-Table_S1-Unnamed_177
Caption: Click here for additional data file
Genes (11): HLA-DRB5, REV3L, ADAMTS1, AQP3, PAEP, CFHR2, GDF15, NIBAN1, PMP22, CD79A, MCHR2

Column: Table_1.xlsx-Table_S1-Unnamed_178
Caption: Click here for additional data file
Genes (11): HHEX, RXRA, HJV, PLXNB1, APOE, MET, GLRX3, RFC3, LY86, HLA-DRB1, GDF2

Column: Table_1.xlsx-Table_S1-Unnamed_179
Caption: Click here for additional data file
Genes (11): HLA-DRA, MLNR, WSB2, PLXDC2, MUC5AC, TNS3, HLA-A, APBA2, RNASEH2A, DNAAF9, GDF3

Column: Table_1.xlsx-Table_S1-Unnamed_180
Caption: Click here for additional data file
Genes (11): MRPS16, NUP88, HLA-DQB2, GDF5, AQP9, RNF138, ANXA1, CTSS, PLTP, HLA-B, MPL

Column: Table_1.xlsx-Table_S1-Unnamed_181
Caption: Click here for additional data file
Genes (11): TLR7, GDF6, RNF41, DCLRE1B, OBP2A, HLA-DMA, PLN, CDIPT, HLA-DQB1, MTNR1A, AKTIP

Column: Table_1.xlsx-Table_S1-Unnamed_182
Caption: Click here for additional data file
Genes (11): PLTP, HLA-DQA2, HVCN1, TMEM140, HLA-DMB, MTNR1B, RPN1, ADA, MKKS, PLEKHF2, GDF7

Column: Table_1.xlsx-Table_S1-Unnamed_183
Caption: Click here for additional data file
Genes (11): CPEB4, RRM2B, ZNF154, GDF9, PLEK, MX1, ACVR2B, HLA-DOA, HLA-DQA1, GLUL, NGFR

Column: Table_1.xlsx-Table_S1-Unnamed_184
Caption: Click here for additional data file
Genes (11): RUVBL1, NMBR, HLA-DOB, BTLA, PLCG2, HLA-DPB1, GDNF, RIGI, SPAG17, NXPH3, ACTN1

Column: Table_1.xlsx-Table_S1-Unnamed_185
Caption: Click here for additional data file
Genes (10): NPR1, IFNL1, GH1, UAP1, PLCB4, RFX5, SATB1, MAP2K3, AAK1, HLA-DPA1

Column: Table_1.xlsx-Table_S1-Unnamed_186
Caption: Click here for additional data file
Genes (10): FMOD, IRF3, GH2, HLA-DOB, COQ2, NPR3, HLA-DPB1, SCD, ZCCHC7, PLBD1

Column: Table_1.xlsx-Table_S1-Unnamed_187
Caption: Click here for additional data file
Genes (9): NR0B1, WDHD1, SFTPA2, SDC1, HLA-DQA1, PLAU, HLA-DOA, GHRH, CPVL

Column: Table_1.xlsx-Table_S1-Unnamed_188
Caption: Click here for additional data file
Genes (10): SFTPA2, GHRL, DCBLD2, HLX, HLA-DQB1, PLA2G2A, CYTH1, SELENBP1, HLA-DMB, NR0B2

Column: Table_1.xlsx-Table_S1-Unnamed_189
Caption: Click here for additional data file
Genes (10): NR1D1, SAR1B, LPA, HLA-DRA, PKIB, HLA-DMA, SERPING1, GIP, TM9SF2, BTNL9

Column: Table_1.xlsx-Table_S1-Unnamed_190
Caption: Click here for additional data file
Genes (10): CD79B, NR1D2, OLIG1, HLA-DRB1, PSMA7, GKN1, H2BC12, SFTPB, LBP, PIK3R5

Column: Table_1.xlsx-Table_S1-Unnamed_191
Caption: Click here for additional data file
Genes (10): NR1H2, PIK3IP1, GMFB, JAZF1, RBP4, CD38, SLC16A1, PSMC3, HHEX, HLA-E

Column: Table_1.xlsx-Table_S1-Unnamed_192
Caption: Click here for additional data file
Genes (10): COPS6, SFTPA1, SYVN1, GMFG, HLA-G, HERPUD1, SLC25A5, PIK3CG, NR1H3, MARVELD2

Column: Table_1.xlsx-Table_S1-Unnamed_193
Caption: Click here for additional data file
Genes (10): GNRH1, NOX4, DUT, NR1H4, CCDC91, IFIT3, SLC40A1, HECW2, HNRNPH2, PIK3CD

Column: Table_1.xlsx-Table_S1-Unnamed_194
Caption: Click here for additional data file
Genes (10): LTF, SLC5A3, GNRH2, BLNK, DCAF12, PPIH, NR1I2, PIK3AP1, HSD11B1, GUCD1

Column: Table_1.xlsx-Table_S1-Unnamed_195
Caption: Click here for additional data file
Genes (10): GPHA2, BEST1, PICALM, IFNB1, HSPA1B, SLPI, HERPUD1, NR1I3, GSTZ1, PHF19

Column: Table_1.xlsx-Table_S1-Unnamed_196
Caption: Click here for additional data file
Genes (10): DTX1, TPM2, PGM5, HTR5A, RBP5, DNASE1, NR2C1, GPHB5, SMS, GSAP

Column: Table_1.xlsx-Table_S1-Unnamed_197
Caption: Click here for additional data file
Genes (10): MCTS1, SMURF2, PFKFB3, GRK3, ICAM2, NR2C2, GPI, RHOBTB2, FABP7, ANK2

Column: Table_1.xlsx-Table_S1-Unnamed_198
Caption: Click here for additional data file
Genes (10): GREM1, NR2E1, FABP5, ICAM3, NPL, EIF4EBP1, SNRPA, CXCR5, GNA12, PFKFB2

Column: Table_1.xlsx-Table_S1-Unnamed_199
Caption: Click here for additional data file
Genes (10): GM2A, PELI1, IRF8, ITM2B, FABP3, GREM2, SNRPA1, HNRNPR, KLF1, NR2E3

Column: Table_1.xlsx-Table_S1-Unnamed_200
Caption: Click here for additional data file
Genes (9): SNRPB, GRN, NR2F1, GLDC, PECAM1, ST6GALNAC2, IFI35, VPREB3, FABP2

Column: Table_1.xlsx-Table_S1-Unnamed_201
Caption: Click here for additional data file
Genes (10): NR2F2, GCNT1, FABP4, SNRPC, GRP, SP110, TLR8, FAM216A, PCSK6, CHERP

Column: Table_1.xlsx-Table_S1-Unnamed_202
Caption: Click here for additional data file
Genes (10): PCOLCE2, SLC2A1, TEX30, IFNAR2, NR2F6, SNRPD1, ABHD5, R3HDML, FZD5, GUCA2A

Column: Table_1.xlsx-Table_S1-Unnamed_203
Caption: Click here for additional data file
Genes (10): HAMP, IFNG, NR3C1, BPIFA3, CMC2, SNRPE, PBRM1, ABTB1, E2F5, FUBP1

Column: Table_1.xlsx-Table_S1-Unnamed_204
Caption: Click here for additional data file
Genes (9): HBEGF, BPIFB1, GSN, NR3C2, FOXP1, CMSS1, PARP9, SQLE, HECW2

Column: Table_1.xlsx-Table_S1-Unnamed_205
Caption: Click here for additional data file
Genes (9): DYNC2I2, PARP8, OASL, IFIT2, HDGF, SRM, NR4A1, KYAT3, FLII

Column: Table_1.xlsx-Table_S1-Unnamed_206
Caption: Click here for additional data file
Genes (9): JPT2, FIG4, TLR10, PARP14, CRABP2, MSRA, SSR3, HDGFL3, NR4A2

Column: Table_1.xlsx-Table_S1-Unnamed_207
Caption: Click here for additional data file
Genes (9): PAQR8, FGD2, GATA6, NR4A3, HGF, EMC1, CRABP1, ZNRD2, LYN
